Gene lists read by software from the paper's tables and supplementary files (Rummagene). Names were converted to human gene symbols, whatever the organism studied; row order is not kept.

Genes (5): DNMT1, GAPDH, TET1, TET2, TET3
Column: ijms-24-07305.nxml--Gene
Caption: (GAPDH) reference gene. Real-time PCRs were performed in triplicate. Primer sequences are listed in **Table 1**  List of primer sequences used in the studyTET1TET2TET3DNMT1DNMT3aGAPDH

Paper: PMC10138521
